Paper: PMC9783825
Source: Rummagene, which extracts columns of genes from supplementary tables. Genes are given as human symbols even where the study used another organism, and not in the table's order.

Column: 40104_2022_Article_793.pdf-1-Genes
Genes (5): HMGCR, HMGCS1, ACAT2, PMVK, MVK

Column: 40104_2022_Article_793.pdf-1-Antibody
Genes (6): MVK, FDFT1, SQLE, HMGCS1, MVD, GAPDH
